Paper: PMC2991485
Source: Rummagene, which extracts columns of genes from supplementary tables. Genes are given as human symbols even where the study used another organism, and not in the table's order.

Column: v1.xml-Table-Ligand
Genes (6): FGF1, FGF18, FGF2, FGF4, FGF8, FGF9
